Paper: PMC3755364
Source: Rummagene, which extracts columns of genes from supplementary tables. Genes are given as human symbols even where the study used another organism, and not in the table's order.

Column: v1.xml-Table_4-Unnamed_0
Genes (8): MET, RET, PDGFRB, KIT, TEK, CSF1R, FLT3, AXL
